Paper: PMC2656403
Gene lists read by software from the paper's tables and supplementary files (Rummagene). Names were converted to human gene symbols, whatever the organism studied; row order is not kept.

Column: v1.xml-Table_1-Gene
Genes (19): GJC3, GJD3, GJC2, GJD4, GJA3, GJA8, GJA5, GJB5, GJD2, GJB3, GJE1, GJB6, GJA4, GJA1, GJA10, GJC1, GJB4, GJB2, GJB1
